Gene lists read by software from the paper's tables and supplementary files (Rummagene). Names were converted to human gene symbols, whatever the organism studied; row order is not kept.

Genes (37): C1QA, C1QB, C4BPA, CA6, CHIT1, CKM, CLEC12A, CLEC12B, CPA5, DSC2, GH1, GPRC5C, HSPA12B, IL6, ITLN1, KAZN, KREMEN1, LTF, MMP8, MRC1, MSC, NECAB2, OCLN, OLFM4, OLR1, PLEKHH2, PRUNE2, RNF222, RUMY2, RUMY3, S100P, SLC16A14, SLC4A9, TGM3, UNC5B, VSIG8, XCL2
Column: mmc2.xlsx-padj_0_05_FC_2-Gene
Caption: immune transcriptome in Omicron patients with or without a previous infection history (Figure 2; **Table S2**)  Table S2. Significantly differential genes between BA.1 and BA.2 infected cohorts with no prior infection, related to Figure 2Days 2–3 after infection, log2 (fold change) and adjusted p-value

Genes (429): ABHD16B, ABHD17A, ABHD8, ABTB1, ACADS, ADAM8, ADAT3, ADGRF3, AGPAT2, AHDC1, AHNAK2, ALDH16A1, ALK, ALKBH7, ALOX12B, AMDHD2, APC2, APOBEC3F, APRT, ARHGAP11B, ARHGAP4, ARHGAP45, ARL4A, ASB14, ATAD3B, ATF3, ATF5, ATP5F1D, ATP6V0C, ATP7B, AURKAIP1, AXL, B3GNT8, BBC3, BBLN, BICDL2, BIK, BLNK, BLOC1S4, BOLA1, BORCS6, BRICD5, C12orf57, C16orf86, C1GALT1, C1QA, C1QB, C1orf122, C1orf35, C2orf81, C5AR2, C8orf82, C9orf40, CACTIN, CALR, CAPN10, CAPN15, CARD19, CASS4, CCDC154, CCDC183, CCDC57, CCDC80, CCDC85B, CCL2, CCSER1, CD209, CD27, CD320, CD69, CD7, CD83, CDC50B, CDH4, CDK18, CDKN1B, CEBPD, CEP131, CHLSN, CHMP6, CHPF, CHTF18, CLEC4F, CMKLR1, CMTR1, CNNM2, COL18A1, COL6A3, COX5B, COX8A, CPA5, CPAMD8, CPTP, CROCC, CTDP1, CYBA, CYP51A1, DBN1, DECR2, DEF8, DEPDC7, DGCR6L, DHX34, DNPH1, DOHH, DPM3, DUSP23, DUSP5, DYNLT2B, E4F1, EAF2, EHD1, ELL, EMC4, EME2, ENDOV, ERF, ERICH3, ESR2, EVA1B, EXD3, EXOSC4, FAM110A, FAM156A, FAM241A, FBXL15, FBXL8, FBXW5, FGF11, FGFR4, FKBP8, FLYWCH1, FLYWCH2, FMNL2, FOSB, FRAT1, FZD5, GALK1, GALM, GCH1, GCHFR, GCNT2, GCSH, GDAP1, GNA11, GNB4, GNPTG, GPAA1, GPT, GPX1, GTPBP3, GZMM, H1-10, H2AC25, H2AX, HBA2, HBEGF, HDAC10, HDIP1, HIC1, HLX, HMG20B, HSD17B1, HSPA12B, ICAM3, ID3, IDUA, IER2, IER5L, IGSF22, IL6, IMP3, INPP5E, IRF2BP1, ITIH3, JOSD2, JUNB, KDM4B, KIR2DL4, KLF5, KLF8, KLHL17, KLHL26, KMO, KMT5C, KRT10, LDLR, LEFTY1, LIAT1, LIME1, LINGO3, LIPE, LIPT2, LMF2, LMTK1, LRFN1, LRFN4, LRWD1, LTB, LYL1, LZTS2, MAP1LC3A, MAP3K11, MASTL, MATCAP1, MBD3, MBOAT7, MC1R, MCRIP2, MED16, MIB2, MICALL2, MOCS3, MORN1, MPC2, MPST, MRPL34, MRPL41, MRPL43, MRPS26, MRPS34, MS4A4A, MSC, MUC6, MUSTN1, MXD3, MZT2A, NCLN, NCOA7, NDUFAF3, NDUFS7, NDUFS8, NEXN, NME3, NOG, NOP53, NOTCH1, NOXA1, NPIPB5, NT5C3A, NUBP2, NUDT16L1, NUDT22, OCEL1, PACSIN1, PAK4, PANX2, PAXX, PDLIM7, PEMT, PEX10, PGAP6, PHACTR2, PHLDB3, PI4K2B, PIDD1, PIGQ, PIN1, PKD1, PLA2G10, PLCH2, PLEC, PLEKHF1, PLEKHG4, PLEKHG7, PLEKHH1, PLK2, PLPPR2, PLSCR2, PNPT1, POLD1, POLR2L, POLRMT, POP7, PPDPF, PPM1K, PPP1R13L, PPP1R15A, PPP1R16A, PPP1R35, PPP1R37, PRKCE, PRR22, PTP4A1, PTPRCAP, PTPRU, PTX3, PUSL1, PVRIG, PWWP2B, RAB11B, RAB40C, RAB43, RAB5IF, RABAC1, RAI1, RASL11A, RBM38, RBM42, RBMS2, REX1BD, RFX1, RGL1, RGS1, RHBDD3, RHBDL1, RHOF, RHOT2, RHPN1, RNF126, RNPEPL1, ROMO1, RPA4, RPL13, RPLP2, RPS15, RPS19BP1, RPS2, RPUSD1, RTCB, RUFY4, RUMY2, S1PR4, SACK1H, SAMD4A, SAP25, SBNO2, SCAND1, SCARB2, SDF2L1, SELENOH, SF3A2, SGO1, SGSH, SIK1, SIRT6, SIVA1, SLC12A8, SLC19A1, SLC1A3, SLC22A17, SLC25A28, SLC26A1, SLC26A11, SLC2A4RG, SLC39A4, SLC52A2, SLC67A1, SMIM20, SNAI3, SOX8, SPATA25, SPATA2L, SPPL2B, SPSB2, SPSB3, SRGAP2, SRGAP2B, SRPK3, SRRM5, SSB, SSBP4, SSPN, ST6GALNAC4, STAP1, STARD4, STMN3, STUB1, TAS2R19, TBC1D10C, TCF4, TCIRG1, TEDC1, TELO2, TEX22, TFEC, THRB, TIAM2, TIPARP, TLDC2, TMED6, TMEM123, TMEM134, TMEM160, TMEM178B, TMEM184A, TMEM204, TMEM255A, TOR1B, TRABD, TRAPPC5, TRIM50, TRIR, TSEN34, TSPO, TSTD1, TTC21A, UBALD1, UBTD1, ULK1, UNKL, UQCR11, USP18, VASN, VPS51, VSIG10L, WDR18, WDR90, WNT1, YDJC, YPEL3, ZBTB45, ZC3HAV1, ZDHHC24, ZDHHC8, ZNF107, ZNF205, ZNF296, ZNF517, ZNF524, ZNF579, ZNF593, ZNF598, ZNF746, ZNF775, ZNF787, ZNG1B, ZNG1E, ZSCAN18
Column: mmc3.xlsx-padj_0_05_FC_2-Gene
Caption: S2: Significantly differential genes between BA.1 and BA.2 infected cohorts with no prior infection; **Table S3**  Table S3. Significantly differential genes between no prior and prior infection in BA.2 infected cohorts, related to Figure 2Days 2–3 after infection, log2 (fold change) and adjusted p-value

Paper: PMC9561373
